Paper: PMC11976546
Source: Rummagene, which extracts columns of genes from supplementary tables. Genes are given as human symbols even where the study used another organism, and not in the table's order.

Column: mmc1.docx-0-Symbol; mmc1.docx-2-Symbol
Genes (71): ADA, ARTN, AXIN1, CCL11, CCL13, CCL19, CCL2, CCL20, CCL23, CCL25, CCL28, CCL4, CCL7, CCL8, CD244, CD274, CD40, CD5, CD6, CDCP1, CSF1, CST5, CX3CL1, CXCL1, CXCL10, CXCL11, CXCL5, CXCL6, CXCL9, DNER, FGF19, HGF, IFNG, IL10, IL10RA, IL10RB, IL12B, IL13, IL17A, IL17C, IL18, IL2, IL20RA, IL22RA1, IL2RB, IL4, IL5, IL6, IL7, KITLG, LIF, LIFR, LTA, MMP10, NGF, NRTN, NTF3, OSM, S100A12, SIRT2, SLAMF1, SULT1A1, TGFA, TNF, TNFRSF11B, TNFRSF9, TNFSF10, TNFSF11, TNFSF12, TNFSF14, TSLP

Column: mmc1.docx-3-Exposures; mmc1.docx-4-Exposures; mmc1.docx-5-Outcomes; mmc1.docx-6-Exposures
Genes (70): ADA, ARTN, AXIN1, CCL11, CCL13, CCL19, CCL2, CCL20, CCL23, CCL25, CCL28, CCL4, CCL7, CCL8, CD244, CD274, CD40, CD5, CD6, CDCP1, CSF1, CST5, CX3CL1, CXCL1, CXCL10, CXCL11, CXCL5, CXCL6, CXCL9, DNER, FGF19, HGF, IFNG, IL10, IL10RA, IL10RB, IL12B, IL13, IL17A, IL17C, IL18, IL2, IL20RA, IL22RA1, IL2RB, IL4, IL5, IL6, IL7, KITLG, LIF, LIFR, LTA, MMP10, NGF, NRTN, NTF3, OSM, S100A12, SIRT2, SLAMF1, SULT1A1, TGFA, TNFRSF11B, TNFRSF9, TNFSF10, TNFSF11, TNFSF12, TNFSF14, TSLP

Column: mmc1.docx-7-Exposure; mmc1.docx-8-Exposure
Genes (5): CCL25, CCL4, IL10RB, IL20, KITLG
